Paper: PMC12466148
Gene lists read by software from the paper's tables and supplementary files (Rummagene). Names were converted to human gene symbols, whatever the organism studied; row order is not kept.

Column: mmc1.docx-2-SNP_cohort
Genes (5): GCKR MBOAT7 PNPLA3 TM6SF2 TRIB1
